Paper: PMC6697709
Source: Rummagene, which extracts columns of genes from supplementary tables. Genes are given as human symbols even where the study used another organism, and not in the table's order.

Column: 18_2019_Article_3120.nxml--PARP_family_member
Caption: with the target gene promoter, which in turn affects the expression of pro-inflammatory factors [117–1**2**]  Studies on the roles of PARPs involved in inflammationPARP1PARP2PARP10PARP12PARP13PARP14
Genes (15): PARP6, PARP9, PARP8, PARP12, PARP2, PARP10, PARP3, PARP4, PARP15, TIPARP, PARP11, PARP14, ZC3HAV1, PARP1, PARP16

Column: 18_2019_Article_3120.nxml--Alternate_name
Caption: with the target gene promoter, which in turn affects the expression of pro-inflammatory factors [117–1**2**]  Studies on the roles of PARPs involved in inflammationPARP1PARP2PARP10PARP12PARP13PARP14
Genes (9): PARP2, PARP3, PARP8, PARP11, PARP16, TIPARP, PARP10, PARP4, PARP1

Column: 18_2019_Article_3120.nxml--PARPs
Caption: with the target gene promoter, which in turn affects the expression of pro-inflammatory factors [117–1**2**]  Studies on the roles of PARPs involved in inflammationPARP1PARP2PARP10PARP12PARP13PARP14
Genes (6): PARP1, PARP10, ZC3HAV1, PARP14, PARP12, PARP2
